Paper: PMC3561974
Gene lists read by software from the paper's tables and supplementary files (Rummagene). Names were converted to human gene symbols, whatever the organism studied; row order is not kept.

Column: supp_gks1339_nar-01576-n-2012-File013.xls-CREs_table-target_gene
Caption: Supplementary Data
Genes (153): ABHD10, ABHD12, ADAT1, AKAP13, ALDH3A2, ANKDD1A, ANKLE1, AP4M1, APIP, APTX, ARHGEF19, ASB6, ATF3, ATP5MC1, AXIN2, AZIN1, B3GNT3, BBS2, C11orf58, C4orf33, CAMK4, CARD9, CASP7, CCDC32, CCDC74A, CDK5RAP2, CHST3, CREB5, CRIPT, CSF2RB, CXCL10, DGKQ, DNLZ, DOK4, DUS3L, DUSP14, DZIP1L, ERAP2, FAM167A, FAM177A1, FAM53A, FANCA, FRRS1, GIMAP4, GM2A, GPR108, GPR63, GSDMB, GSTT1, GUCA1B, HABP4, HEBP2, HSF2BP, IL21R, IPO8, KLK12, KMO, KTN1, LACTB2, LHFPL2, LINS1, LRRC8C, LY86, MAG, MB21D2, MDM4, MEST, MGMT, MLST8, MRPL28, MSL2, MTHFR, MYO3A, NAAA, NDUFS5, NMRK1, NQO2, NT5C3B, NTPCR, NUDT2, NUFIP2, NUP58, OAS1, ORMDL3, PACSIN2, PDE9A, PDGFRB, PEX6, PFN2, PGM2L1, PIEZO2, PIGP, PILRB, PLXDC2, POFUT3, POLE4, PPFIA1, PPIL3, PRKD1, PRPF6, PRSS50, RPL14, RPL8, RPS26, SCD5, SCP2, SDSL, SIRAL2, SLAMF7, SLC18B1, SLC4A11, SMC2, SMIM8, SNX11, SNX16, SOCS5, STXBP2, TAMM41, TAPBPL, TBC1D4, TCF23, TFG, THAP5, THG1L, TMEM156, TMTC4, TNPO3, TOX4, TRA2A, TRDMT1, TRIM47, TSGA10, TTC32, TTYH3, TUBB2A, UBAP2, USP36, VAMP4, WDR17, XRCC3, YBEY, YPEL4, ZC2HC1A, ZFAND2A, ZFYVE19, ZMYND12, ZNF124, ZNF155, ZNF266, ZNF438, ZNF493, ZRANB1, ZSCAN29
